Paper: PMC6391370
Source: Rummagene, which extracts columns of genes from supplementary tables. Genes are given as human symbols even where the study used another organism, and not in the table's order.

Column: 41598_2019_39318_MOESM2_ESM.xlsx-Table_S2-Symbols
Caption: potential WOS to biological or environmental agents in the development of a disease (Table **S1**)  Supplementary Dataset 1
Genes (1112): OLFML3, ZSCAN5A, PGBD2, CHORDC1, RFPL3, POLR1G, TPTE2, SAFB2, SUGT1, TIMELESS, NPC1L1, CTSF, ZNF639, PMEL, GOLGA5, TERT, FANCD2, NEDD4, MGAT2, EVA1C, ARV1, DMC1, AMT, FRMPD2, ZWINT, PTX3, ABCF3, RAD51, AURKB, EGR4, SLC18A1, PP2D1, DEPDC1B, IFIT3, SRPRB, LHX4, PGF, LYSMD3, GMNN, HACD1, SLC16A6, CREB3L2, PPFIA4, ACBD7, MYLK3, PPIF, COBL, PCK2, SPEF1, LY6E, OLIG3, ASB16, DDIT3, OGFOD3, APOLD1, TPBG, GOLGB1, CENPI, ZBTB7B, LRIF1, ZNF264, MSRB3, CENPK, SLC4A4, PPP1R3C, GAPDHS, C2CD4C, FBLN7, SAMD15, DSCC1, SPC25, PLCD1, KLRD1, RDH14, DTL, PKMYT1, PNPLA3, ZDBF2, H4C14, SFTPA2, PSMG4, ADAM11, RAD54L, NR1D1, SP8, UHRF1, E2F1, SYT10, VRK2, CTSV, E2F2, SIX4, KLHDC8A, CDK2, PIWIL2, MDGA2, ARHGAP23, UNC50, PRR29, GOLGA2, PIGW, C2CD2L, MCM3, ZBTB43, PHLDB3, PCNA, PABIR2, CFAP119, COA4, TAS2R31, IFI27L1, PROM1, PLEKHA3, INAVA, CEP152, ARMC3, HILPDA, POPDC2, XPOT, TPM2, MIMS2, FAM111B, CDKN2AIP, SMIM14, LDLRAD4, OPN1SW, RAB21, MKX, CD9, CTSC, HIBCH, BLTP3A, LENG9, C16orf82, HERPUD1, ESCO1, SRPK3, CENPF, OLFML2B, DKK2, ADGRD2, ZNF442, PMAIP1, CENPM, TBXAS1, PARPBP, EHHADH, MTO1, MXD1, SLC44A3, DHRS2, TVP23A, ZNF625, SPAG17, CFAP74, DHRS11, TMEM39A, DERL2, SNTB1, B3GAT3, TCHH, DNAH2, TNFRSF14, KCTD16, FOXM1, ZNF345, MME, HPDL, ARMH1, MATN3, NR3C1, TMBIM4, TSPYL2, WSB1, DCAF4L1, PBK, CIART, PSRC1, GRIN2A, RAD51AP1, CTSH, TAS2R4, FLRT2, VCPIP1, ARHGEF6, RGS5, LAMB4, GAN, NR1D2, WDHD1, BRME1, FAM20A, HSF2BP, ZNF324, MRPS28, H4C8, KLHL28, JMJD1C, DNPH1, C1QTNF2, MFNG, ARK2N, C11orf87, ORC1, KIF4A, PRKCH, ALPK3, GALNT12, PYCR3, ERN1, ODAD2, LPL, SQSTM1, NFKB2, CREB3L1, HYOU1, TEK, TNFRSF10A, AURKA, NFE2L2, TEDC2, COLEC12, UGDH, KYAT1, ZNF844, IFITM2, AMMECR1, STOX1, EIF4EBP1, TRMO, ZNF79, ARHGAP31, CHAF1B, SLC6A16, RSPH1, PPIB, MCM10, INHBE, WDR88, TRIM73, GCDH, CREBRF, SPAG8, DLL4, CDCA7, IL4R, TRABD2B, SAMD4A, ZNF555, ISL2, IFIH1, KANK2, CXCL14, SLC16A7, VWA3B, PIF1, VSX1, MED26, LIN7C, DLGAP5, CHAF1A, CCDC122, EXOC8, FOXI3, CH25H, PRELID2, SLC4A10, SSTR2, H2AX, PIEZO2, RRBP1, RNF207, PCDH11X, VTCN1, SHISA2, ARFGAP3, KCNJ5, LIN37, FAS, FMO4, GRIN2B, CIMAP1A, FANK1, MTHFD2, CHAC2, TIMM44, SAMSN1, OTOGL, OR51E2, CLXN, LARP6, HLF, SYNM, TRIM23, SERTAD1, DNAJA4, PDGFRA, ZNF654, ENPP1, BBC3, FOSB, UNC13D, SMC2, CYB561D2, SUSD5, FMO1, AKAP17A, ZNF460, NR4A3, RBM46, SGO2, EMID1, PXDC1, PHGDH, C7orf57, BACE2, CORO6, EGR3, FBLN5, CCN2, PGAP3, GABRR2, SPC24, RNF152, SLC7A11, CSRNP1, RC3H1, GJA1, PABPC1L2B, PPM1H, SMOC2, ICAM2, CCNO, SIGLEC10, SDC4, H2BC9, EME2, ART5, ADRA1A, SLC6A13, MCM5, LRRC8A, HM13, VCY, INO80D, INTS7, NAAA, TMEM214, SPRYD4, KLHDC9, PPP1R13L, H2BC5, LEPR, RBMS1, CBX4, UTY, ITGB5, TNFRSF13C, PDIA5, ARGLU1, TTC32, KLF4, ATF6B, GINS4, CDH17, ANGPTL2, C5, RP1L1, DARS2, MYL9, ACVR1, OIP5, NFIA, LEFTY1, KLF10, RBM15, MAPK11, TRARG1, ADM2, EPHX1, NCAPD2, AMDHD2, PI15, MMRN1, EMILIN2, GADD45B, TEX14, DIRAS2, SLC9C2, FLT4, OSGIN2, DMAC2L, TTC23L, SSR3, CLIC6, SKIL, FANCB, ARHGEF19, TIPARP, DDR2, MDH1B, BORCS7, ESPL1, STEAP3, DNAJC3, C1R, SPRY4, NRGN, ORC6, SMOC1, KNL1, KLHL15, ZNF511, FGF8, H3C4, PRXL2C, PBXIP1, PTPRN, KREMEN2, DLEC1, PDCD2L, WHAMM, TAS2R19, SNX18, HMGN2, BRIP1, CD58, TSPAN19, TUFT1, CENPN, BCHE, SLC12A8, IFIT2, FAM53A, PABPC1L2A, JAM2, LVRN, GPX7, CLN6, FLCN, SLC4A5, TCTA, CRACR2A, TNFSF9, TMEM109, SLC38A4, CHIC2, MMP23B, KIAA1755, CCPG1, CDC7, ANLN, BHLHE41, XKR5, IGFBP4, IRF1, KIAA0408, TRPM4, EYA2, PLEKHH3, SESN2, EBF2, SHMT2, C6orf163, LIPI, RELB, LOXL2, GDF15, RD3, GINS1, RAB5A, RNF19B, NEMP1, RND1, ZRANB2, LIX1, PPP1R15B, PFN2, FNIP1, PPP1R3B, OCA2, PCGF5, WDR76, HSPA6, ASS1, PIMREG, OAS3, MELTF, MYC, ASIC1, TMEM17, ZNF563, CPAMD8, RENBP, FOS, ADRA1D, SELPLG, NUCB2, KAT2A, ARHGEF33, OR5K2, CFAP52, H3C14, PTP4A1, ANO1, NDC1, CABS1, NPR3, DNAJB9, TUBB8, RGPD5, C1orf216, LENG8, ACYP1, IARS1, NME5, SMIM7, KEL, NIPSNAP3B, TRIP13, CXCL10, ARHGAP6, RREB1, SLC2A12, IL31RA, KIF4B, NUP62CL, FBXO43, ARL9, DCDC2B, TTPA, MMP2, KCNJ3, TSEN2, CD109, CIBAR2, RRAGC, IGIP, LPIN3, GPR146, DIRAS3, PLAUR, CPXM1, CDC20, FZD2, FANCD2OS, PGGHG, DDX11, INPP1, CHAC1, HERC5, MEGF6, RO60, DCT, OTUD1, ANKRD34B, ALDH1A1, GNG13, BRI3BP, TFEC, DPP8, PPFIBP1, CXCL12, MKI67, FAM47E, TNFAIP8, PAQR6, GDF10, FUT5, TMEM263, RDM1, MGAM2, GINS2, DUSP23, STC1, TRIL, BHLHE40, SCN1B, CCNE1, SPON2, SYDE2, SARS2, SEC23B, STARD4, SOWAHB, ZNF474, TNFAIP3, SDE2, PRR11, CENPH, PER2, CYP26B1, RRM2, UBR3, ATXN1, CDC42EP1, PCLO, USP53, ZNF589, AKAP8L, FUT6, WNT8B, FAM43A, P2RX6, SIRPB1, NR4A1, BIRC3, DNA2, SAPCD2, RNASE4, KIF19, VWA1, CDK15, BRCA1, AGO3, CHRDL1, FUT3, CSRP2, DMGDH, CLSPN, CDH20, KCNK2, GRIK3, CFAP65, IQANK1, POLD1, TK1, CFAP57, SELENOS, CCNB1, TKTL1, IL13RA1, UHMK1, HSD17B14, ADCY10, IL20RB, TTC31, NOSTRIN, MAGEL2, TIE1, H1-4, GOLGA4, ASPM, SEC24A, CNKSR3, TBX19, PEX11G, SKA3, CA13, SND1, CENPO, ATP8B3, ABCG1, TP53TG5, DNAJC25, PLEKHB1, IDNK, RNF113A, SLC35G2, LGI1, NT5DC3, IRS4, ERF, TUBE1, PCDH20, IFI44L, SDC1, ABCA1, TMEM218, GMNC, YARS1, CD248, NOCT, PAPLN, C1orf162, PCOLCE2, KCNE2, RAB26, CDC20B, KIF20A, DPM3, E2F8, ZDHHC12, CCR6, RMI2, NRROS, C22orf15, H3C13, TSC22D2, PHOSPHO2, ATP1A2, ARLN, LYPD6, UGT8, PPP2R2B, SLC7A3, RBBP7, DLL3, POLD3, NEK7, TTF2, PCDH11Y, UBE2E2, COL12A1, TNFRSF10D, SMOX, SCN5A, FOSL1, CEBPB, COQ10B, EGR1, HMGN3, FAP, EIF2AK3, ATG2B, TRAF5, LEPROT, NFXL1, MKRN3, POGLUT3, IER3, CCL5, HSPA9, FUOM, USP43, OGG1, PROCA1, ALDH8A1, SNRPA, CFAP45, SLC1A5, CEMP1, SPTY2D1, ZNF805, ZIM2, ZDHHC23, TOP2A, AARS1, SRPX, PLEKHH2, SLC39A4, MVP, IFT25, ETV5, MIS18BP1, DSPP, SH3RF3, ZC3H12D, LLGL2, SLC35F4, OR4F21, NUDT1, RMDN2, MCM2, SNAPC1, FGFR1OP2, DAW1, SIGLEC11, BCL6, OLFML2A, ASNS, PLAC9, SCARA3, DDX3Y, FGFBP3, CD200R1, OSBP, CENPU, ADCY3, TRDMT1, VXN, F2RL2, PLAT, NCAPH, MCM4, TBL2, SLC39A14, NUTM2F, DYDC2, GFRA1, AKNAD1, CDR2, IMPA2, TSC22D3, OVGP1, STOML3, OSR2, RBM39, SERHL2, SLC25A10, PTPRB, ASF1B, PYCR1, ARHGAP9, ULBP1, MYLK, GOLGA3, RCC1, FOXO1, INPP4B, PTN, SLC9A3, INSIG1, GINS3, PNMA3, HAUS8, PXDNL, FHAD1, DDIT4, CHRNB4, CLEC4A, CRY2, MAPK15, SLC43A3, GLB1L, CIMIP2A, POLR2A, H2AC6, EXOSC3, NANS, ZNF367, PSAT1, QTRT1, GTSE1, PRSS23, MSX1, CCDC18, MYBL2, KLHL11, KLF5, HAPSTR1, SH2D5, NES, NAMPT, ENKUR, SCRN2, IRS2, MFGE8, CDK1, PCLAF, POLE2, TICRR, VCF2, SACK1H, PRKAA2, NTSR1, CD83, FER1L5, NPY2R, SH2B3, CES4A, BCL3, TARS1, TMEM135, AIF1L, BMPER, MED11, PLXDC1, MFRP, NUTM2G, TNFAIP2, MX1, LUC7L3, TROAP, GPT2, CFAP210, XBP1, GSTZ1, MYD88, VSTM4, SLC19A1, CDC45, SPARCL1, PRTFDC1, CSPG4, TRIB3, POLA2, OR4F29, BMP2, ETV7, NUDT4, CMKLR2, PARD6B, NOG, GCNA, AKT2, PLAAT1, RABL2A, ZRSR2, ANAPC15, VEGFA, MGAM, SLC7A1, CPEB1, C21orf58, SFRP2, SGPP2, ITM2A, SPATA33, SOX9, NCK1, DEPTOR, JDP2, CCDC81, SH3BGR, CTH, PTGER4, MBOAT4, HAS1, DBF4B, NR3C2, SOCS1, NRBP2, ACBD3, TYMS, WNK3, ADAM28, ADRB2, BCKDHB, EMILIN3, BTBD19, ZNF519, MFAP2, UBXN10, RASSF10, MAP3K8, HEY1, H2BC15, CHRNA1, CALHM2, PXMP2, HYAL2, HELLS, CCDC150, IGFLR1, SMAD7, HES6, WNT7B, EDN1, TAS2R5, DBX1, ITPKC, ABHD16B, PODN, CDK2AP2, ERMAP, INPP5B, TGDS, TAF1D, UBTD1, AURKC, RFC4, PLEKHF2, SLC35G1, XRCC2, TNFSF13B, SFXN2, C6orf118, ARHGAP30, DNAI1, ZNF799, CFAP141, FBXW12, FER1L6, UBE2C, CHRNA5, NKX3-2, ZNF433, LIN7B, BAMBI, CA2, KIF18B, TCF19, PPARGC1A, HEPH, PPIL4, CARS1, STC2, SLCO4A1, SLC25A33, NIBAN1, HMBS, ERO1B, EMP2, PGPEP1, RNASEH2A, ETNPPL, GDPD2, ZNF488, H2AC19, ZNF718, BIRC5, MTAP, GFOD1, NXPH2, RFC3, NID1, CCDC163, SPAG6, OLFM3, NME4, WDR86, SYVN1, NABP1, KCTD8, NOAZFP, NECTIN3, KCNAB3, SLC47A1, PLD2, KIFC1, ZNF709, ALG2, BTBD17, IGFBP5, SEC24D, ENOSF1, SLC30A1, IQGAP3, CLK4, CEBPD, ZMAT3, CFAP100, CSF2RA, MAMDC4, ALDH1L2, CREG1, DPY19L2, PHC3, MBOAT1, AHCYL2, MCM6, WDR93, RAD52, SLC1A4, IGSF1, PRSS35, PCED1A, COL14A1, NOL12, RRM1, C1QTNF6, RCCD1, PRR22, KDM8, IZUMO4, KLF2, SIAH2, GPC3, GPD2, MNS1, FICD, YOD1, CPPED1, FKBP6, SUSD2, ING2, SLC2A4, PLD6, TIGD2, LXN, GPR156, DBP, COG3, CILP2, SFXN5, MIDEAS, EMB, BHLHE23, CYB561A3, CCDC174, SLC15A2, ACTC1, KLF15, ARSA, FAM222A, CHURC1, TTLL6, TRIM56, PLPPR4, CCNB2, TMEM168, CCNF, SLC7A5, BUB1B, WIPI1, FANCL, OSBPL6, CHRAC1, SLC3A2, NFAT5, TIMP3, CDH24, PAQR4, AKNA, CD82, DAPL1, MBNL2, DHFR, APLF, TRIM45, RBM12, DORIP1, ENTPD1, RBM14, WDR49, GRAMD1C, GPR176, TMEM80, RBFOX1, SIRPA, PELO

Column: 41598_2019_39318_MOESM2_ESM.xlsx-Table_S4-Symbols
Caption: potential WOS to biological or environmental agents in the development of a disease (Table **S1**)  Supplementary Dataset 1
Genes (31): MCM3, NCAPD2, CENPF, PHGDH, CCNB1, ASPM, CCNB2, NES, KNL1, AURKB, CDC20, UBE2C, BIRC5, MCM5, MCM4, H2AX, CDC45, PSAT1, MCM10, NCAPH, TRIP13, ORC1, GINS3, MCM2, CDK1, SMC2, MCM6, BUB1B, ASNS, GINS4, CEP152
